Paper: PMC13536346
Gene lists read by software from the paper's tables and supplementary files (Rummagene). Names were converted to human gene symbols, whatever the organism studied; row order is not kept.

Column: v1.xml-Table_1-Primer
Genes (10): ACE2, CD80, CUL5, CXCL8, ICAM1, IL6, NOS2, NOS3, ROCK1, VWF
